Paper: PMC13196363
Source: Rummagene, which extracts columns of genes from supplementary tables. Genes are given as human symbols even where the study used another organism, and not in the table's order.

Column: mmc2.xlsx-SD13-Unnamed_5
Genes (1103): ABCB1, ABCB9, ACD, ACE, ACO2, ACP2, ACTL6B, ACTN3, ACTR1A, ACTR1B, ACTR5, ADAD1, ADAM10, ADAM15, ADAM22, ADAMTSL3, ADGRB1, ADGRB3, ADGRV1, ADIG, ADIPOR2, ADPRS, AGBL2, AGBL4, AGO1, AGO3, AGO4, AGRP, AIG1, AIMP2, AK5, AKAP6, AKT3, ALAS1, ALCAM, ALDOA, ALKBH6, ALMS1, ALPK3, AMBRA1, AMT, ANAPC7, ANGPTL2, ANK3, ANKHD1, ANKLE2, ANKRD1, ANKRD11, ANKRD13A, ANKRD23, ANKRD27, ANKRD36, ANKRD39, ANKRD44, ANKRD45, ANKS1B, ANO10, ANP32E, AP3B2, APEH, APH1A, ARC, ARFGAP2, ARHGAP1, ARHGAP18, ARHGAP27, ARHGAP44, ARIH2, ARL11, ARL17A, ARL3, ARMH3, ARPC3, ARPP19, ARSA, AS3MT, ASIC1, ASPHD1, ASTN2, ATF1, ATF7IP, ATG13, ATP2A2, ATP2B2, ATP6V0D1, ATXN7, AXDND1, B3GAT1, B3GNT9, B9D1, BABAM2, BACH2, BAG4, BAG5, BANK1, BAP1, BBX, BCL11A, BCL11B, BCL2L12, BCL7A, BCL9, BDNF, BLMH, BLTP1, BNC1, BNIP3L, BOLL, BORCS7, BRD8, BRINP2, BRMS1, BSN, BTBD1, C10orf95, C12orf43, C12orf76, C15orf40, C16orf86, C1QBP, C1QTNF4, C1orf216, C1orf54, C2orf69, C3orf18, C3orf49, C3orf62, CA14, CA7, CA8, CAAP1, CACNA1B, CACNA1C, CACNA1D, CACNA1I, CACNA1S, CACNA2D2, CACNA2D4, CACNB2, CACNB4, CACYBP, CALN1, CAMKK2, CAMKV, CAPN10, CARMIL2, CATSPER2, CBFB, CCDC121, CCDC122, CCDC134, CCDC39, CCDC62, CCDC68, CCDC87, CCDC92, CCS, CD14, CD248, CD40, CD46, CD47, CDC23, CDC25C, CDH11, CDH13, CDH16, CDH2, CDK10, CEBPZ, CELF1, CENPL, CENPM, CENPT, CERS5, CERS6, CERT1, CES2, CHADL, CHRM3, CHRM4, CHRNA3, CHRNA5, CHRNB4, CHST1, CHTF8, CIAO2B, CIART, CILP2, CISD2, CISH, CLCN3, CLIP3, CLP1, CLSPN, CLU, CMKLR2, CNNM2, CNNM3, CNNM4, CNOT1, CNTN4, COG6, COG8, COL8A2, COPS2, COQ10B, COX14, COX5B, COX8A, COXFA4L2, CPD, CPNE8, CPT2, CR1L, CRAT, CREB1, CREB3L1, CREB3L4, CRHR1, CRIP3, CRK, CRTC2, CSDC2, CSDE1, CSK, CSMD1, CSRNP3, CSRP2, CSTPP1, CTBP1, CTCF, CTDP1, CTDSPL, CTNNA1, CTNND1, CTRL, CTSF, CUEDC2, CUL3, CUL9, CWC22, CXXC5, CYB561D2, CYP17A1, CYP7B1, CYTH3, CZIB, DAG1, DAGLA, DALRD3, DAND5, DARS2, DBF4, DBNDD1, DCAF1, DCBLD1, DCC, DCP1A, DCST1, DCST2, DDB2, DDHD2, DDX28, DENND4B, DERL2, DESI1, DGCR8, DGKG, DGKI, DGKZ, DHRS11, DHX15, DHX33, DIP2A, DIP2B, DLGAP3, DLX1, DLX2, DMRTA1, DNAH1, DNAH10, DNAH7, DNAJB7, DNAJB9, DNAJC11, DNAJC19, DNAJC3, DND1, DOC2A, DOCK1, DOCK2, DOCK3, DOLPP1, DOP1A, DPEP2, DPEP3, DPM3, DPP3, DPP4, DPP6, DPYD, DRD1, DRD2, DSC3, DUS2, DUSP11, DUSP26, DYNC1LI2, E2F4, ECM1, EDC4, EDEM2, EFNA1, EFNA3, EFNA4, EFNA5, EIF2AK1, EIF5, ELAC2, ELAVL4, ELMO3, ELOVL3, EMB, ENKD1, ENOX1, EP300, EPN2, EPO, EPPK1, ERBB4, ERCC4, ESAM, ESRP2, ETF1, ETV5, EXOC3L1, EXOC4, F2, FADS1, FADS2, FAHD2B, FAM114A2, FAM120A, FAM120AOS, FAM13B, FAM186A, FAM216A, FAM221A, FAM227B, FAM53C, FANCA, FANCL, FBXL15, FEN1, FER1L5, FES, FGF21, FGF7, FGFR1, FHOD1, FIMP1, FIP1L1, FLAD1, FMNL2, FNBP4, FOXN2, FOXO3, FOXO6, FOXP1, FRMD5, FSD2, FURIN, FUT1, FUT2, FXR1, FYN, GABBR2, GABRB1, GALK2, GALNT17, GANC, GAREM1, GATAD2A, GATAD2B, GBF1, GCFC2, GDPD3, GFOD2, GFRA3, GGNBP2, GIGYF1, GIGYF2, GIT2, GLB1L2, GLT8D1, GLYCTK, GMEB1, GMIP, GNAI2, GNAT1, GNB2, GNL3, GOPC, GOSR1, GPD1, GPM6A, GPN1, GPN3, GPR15LG, GPR35, GPR52, GRAMD1B, GRIA1, GRIN2A, GRM1, GRM3, GSDME, GSS, GSX2, HAPLN4, HARBI1, HARS1, HARS2, HAS3, HAUS2, HAX1, HCN1, HEATR5B, HECW2, HEMK1, HIP1R, HIRIP3, HIVEP1, HMGCR, HNF1A, HNRNPA0, HOMER1, HOMER2, HPS6, HS6ST3, HSD11B2, HSF4, HSPA9, HSPD1, HSPE1, HVCN1, HYAL2, HYKK, IFRD2, IFT57, IFT81, IGSF9B, IHO1, IK, IL2, IL20RB, IL21, IMMP2L, IMPDH2, INA, INAVA, INKA1, INKA2, INO80D, INO80E, INPP4B, IREB2, IRF3, ITGA9, ITIH1, ITIH3, ITIH4, IZUMO1, JMJD1C, JMJD6, JRK, JTB, KANSL1, KAT5, KBTBD4, KCNA4, KCNB1, KCNG1, KCNG2, KCNJ13, KCNJ15, KCNJ3, KCNS1, KCNV1, KCTD13, KCTD19, KDM3B, KDM4A, KIF18A, KIF20A, KIF21B, KLC1, KLF10, KLF6, KLHDC8B, KLHL1, KLHL2, KLHL20, KLHL21, KLHL29, KLHL3, KMT2E, KMT5A, L3MBTL2, LACC1, LAMB2, LARP4, LCAT, LDB1, LETM2, LIMA1, LIN7C, LMAN1L, LMAN2L, LPAR2, LPCAT4, LRFN4, LRP8, LRRC36, LRRC4, LRRC4B, LRRC57, LRRN2, LRRN3, LSAMP, LSM1, LSMEM2, LTAP1, LUC7L2, LUZP2, MACROD1, MAD1L1, MADD, MAEA, MAGOH, MAMSTR, MAN2A1, MANBA, MANF, MAP3K11, MAPK3, MAPK7, MAPKAPK3, MAPT, MARK2, MARS2, MATCAP1, MAU2, MDM4, ME1, MED19, MEF2C, MEI1, METAP1D, METTL15, METTL21A, MFAP1, MFAP3, MFAP4, MGAT5, MIGA2, MINDY2, MIS12, MLXIP, MMD, MMP16, MNS1, MOB4, MON1A, MPHOSPH9, MRM1, MRM2, MRPL11, MRPL33, MRPS14, MRPS21, MRPS30, MRPS33, MRTFA, MSI2, MSRA, MST1R, MTCH2, MTG2, MTRFR, MXRA7, MYBPC3, MYH7B, MYO19, MYO1A, MYO5A, MYOT, MYRF, MYT1L, NAA11, NAA40, NAB2, NAE1, NAGA, NAP1L1, NAT8, NCAM1, NCAN, NCK1, NCOA5, NDFIP2, NDRG4, NDST3, NDUFA2, NDUFA6, NDUFAF3, NDUFAF7, NDUFS1, NDUFS3, NEDD1, NEGR1, NEK1, NEK4, NEMP1, NFATC3, NFIA, NFIB, NFIX, NFKB2, NGEF, NGF, NICN1, NIP7, NISCH, NKX1-1, NLRP1, NMB, NME5, NMUR2, NOL3, NOLC1, NPAS4, NR1H3, NR2F1, NR3C2, NR4A2, NRCAM, NRGN, NRIP1, NRP1, NRXN3, NSD3, NSF, NSUN2, NT5C2, NT5DC2, NTM, NUDT1, NUP160, NUP210L, NUP50, NUP88, NUTF2, NWD2, OLA1, OPCML, OPRD1, OSBPL10, OSBPL3, OTUB1, P2RX4, P4HTM, PACSIN3, PARD6A, PBRM1, PBX4, PBXIP1, PC, PCCB, PCDH17, PCDHA10, PCDHA2, PCDHA3, PCDHA5, PCDHA6, PCDHA9, PCDHAC1, PCDHAC2, PCDHGA1, PCDHGA10, PCDHGA11, PCDHGB6, PCDHGB7, PCDHGC3, PCGF3, PCLO, PCNT, PCNX3, PDCD10, PDCD5, PDCD6IP, PDGFRA, PDIA3, PDP2, PELI3, PGM3, PHAF1, PHETA2, PHF13, PHF21A, PHF5A, PHF7, PIGW, PIK3C2B, PITPNM2, PITX3, PKD2L2, PLA2G15, PLA2G4F, PLCB2, PLCH2, PLCL1, PLCL2, PLEKHG4, PLEKHM1, PLK2, PLPP5, PLSCR1, PMM1, PMVK, PNPLA8, PODXL, POLE, POLK, POLR2I, POLR3H, POP7, PPDPF, PPIL2, PPIP5K1, PPM1M, PPP1CC, PPP1R13B, PPP1R16B, PPP1R21, PPP1R26, PPP2R2A, PPP2R2B, PPP4C, PPRC1, PPTC7, PRICKLE2, PRKCA, PRKD1, PRKD3, PRKG1, PRMT1, PROCR, PRPF3, PRR12, PRSS35, PSD, PSD3, PSKH1, PSMA4, PSMB10, PSMC3, PSMD6, PTBP2, PTGIS, PTN, PTPA, PTPMT1, PTPRD, PTPRF, PTPRJ, PTPRK, PYGO2, QKI, QPCT, QRICH1, R3HDM2, RAB11FIP5, RAB27B, RABEP1, RABGAP1L, RAD54L2, RAD9B, RALGPS1, RANBP1, RANBP10, RANGAP1, RAP1A, RAPSN, RASGRP1, RASIP1, RASSF1, RBFOX1, RBKS, RBM14, RBM15B, RBM26, RBM4, RBM4B, RBM5, RBM6, RBMS3, RC3H1, RCBTB1, RCE1, RCOR2, REEP2, RELA, RERE, RFT1, RFTN2, RGS6, RGS9BP, RHOA, RILPL2, RIMS1, RIN1, RIPOR1, RNASEH2C, RNF122, RNF123, RNF175, ROBO1, RP1, RPAIN, RPL13, RPRD2, RPTOR, RRAD, RRAS, RTN4RL1, RUNDC3B, RWDD3, SANBR, SAXO2, SBNO1, SCAF1, SCN2A, SCRIB, SDCCAG8, SDHAF1, SEC11A, SECISBP2L, SELENOH, SEMA3B, SEMA3F, SEMA3G, SERGEF, SERPINC1, SERPING1, SERPINI1, SETD6, SF3B1, SFMBT1, SFRP2, SFXN2, SFXN5, SGCD, SGTA, SHANK1, SHANK2, SHC1, SHMT2, SIAE, SIPA1, SIPA1L3, SLC12A4, SLC12A5, SLC22A7, SLC24A4, SLC25A17, SLC25A40, SLC29A2, SLC32A1, SLC35A4, SLC35G2, SLC38A3, SLC39A1, SLC39A10, SLC39A13, SLC39A3, SLC39A8, SLC45A1, SLC4A9, SLC50A1, SLC66A2, SLC68A1, SLC6A4, SLC7A6, SLC8A3, SLC9A5, SLC9B1, SLC9B2, SLTM, SMARCD1, SMDT1, SMG6, SMYD2, SNAP23, SNAP91, SNCA, SND1, SNORC, SNTB2, SNU13, SNX19, SNX8, SOAT1, SORCS3, SP4, SPA17, SPATA2L, SPATA31H1, SPATS2L, SPCS1, SPI1, SPINDOC, SPIRE2, SPTBN2, SPTSSB, SRA1, SREBF2, SRGAP3, SRPK2, SRR, ST13, ST3GAL3, STAB1, STAC3, STAG1, STAM2, STARD7, STARD9, STAT6, STH, STIM2, STK17B, STK31, STK4, STRC, STRN, SUFU, SUGP1, SUPT7L, SYNE1, SYNE4, SYT13, SYT16, SYT3, TAF12, TAOK2, TARS2, TBC1D15, TBC1D5, TBCB, TBL1XR1, TBX6, TCF20, TCF4, TCHP, TCTA, TCTN1, TEF, TEKT2, TENM2, TENT4A, TERF2, TEX264, TFAP2B, TFR2, THAP11, THAP3, THAP5, THAP8, THOC7, THRB, THSD7A, TKT, TLCD3B, TLCD4, TLE1, TLE4, TM6SF1, TM6SF2, TMCC3, TMCO6, TMED6, TMEM115, TMEM127, TMEM131, TMEM208, TMEM219, TMEM87A, TMPRSS3, TMTC1, TMX2, TNFRSF13C, TNNC1, TOB2, TOP6BL, TPH1, TPM3, TPRKB, TRA2B, TRADD, TRAF3IP2, TRAIP, TRANK1, TRIM8, TRMT2A, TRNAU1AP, TRPC4, TRPC4AP, TSNARE1, TSNAXIP1, TSSK6, TTBK1, TTC12, TTYH3, TUSC2, TWF2, TYW5, UBA7, UBAP2L, UBE2D3, UFM1, UGGT2, UQCC5, USP19, USP34, USP4, USP42, UTP4, UVSSA, VPS29, VPS37B, VPS39, VPS45, VPS4A, VPS9D1, VRK2, VSIG2, WBP1L, WBP2NL, WDR49, WDR55, WDR6, WDR62, WDR73, WDR76, WDR82, WFDC5, WHAMM, WNT3, WNT8A, XPNPEP3, XPO1, XRCC3, XRCC6, YPEL1, YPEL3, YPEL4, YTHDF2, YWHAE, ZAP70, ZBTB34, ZBTB37, ZBTB7B, ZC3H7B, ZC3HC1, ZCCHC14, ZDHHC1, ZDHHC17, ZDHHC2, ZDHHC24, ZDHHC5, ZDHHC8, ZEB2, ZFYVE21, ZMAT2, ZMYM1, ZMYM6, ZMYND10, ZNF106, ZNF276, ZNF281, ZNF318, ZNF365, ZNF408, ZNF512, ZNF592, ZNF664, ZNF804A, ZNHIT3, ZP4, ZSCAN2, ZSWIM6
